Source: Rummagene, which extracts columns of genes from supplementary tables. Genes are given as human symbols even where the study used another organism, and not in the table's order.

Genes (24): BRAF, TP53, BRCA2, STK11, APC, MAP2K4, MET, PIK3CA, FLT3, CTNNB1, NRAS, CDKN2A, KIT, PTEN, RB1, BRCA1, HRAS, KRAS, PDGFRA, SMAD4, EGFR, ERBB2, RET, VHL
Column: v1.xml-Table_2-Gene_symbol

Paper: PMC2705832
